Source: Rummagene, which extracts columns of genes from supplementary tables. Genes are given as human symbols even where the study used another organism, and not in the table's order.

Genes (6): RELA, JUNB, JUND, JUN, REL, FOS
Column: 18_2013_Article_1367.nxml--Upstream_regulator
Caption: of a binding motif for a NF-κB family member in their proximal promoter (Table **2**)  Presence of NF-κB family member motifs in promoters of FOS/JUN target genes (SMG, KIF1B, PLAT, FOSL1, PLAUR, CREB3L3), as identified via PscanSMG1KIF1BPLATFOSL1PLAURCREB3L3

Genes (6): SMG1, PLAT, KIF1B, PLAUR, FOSL1, CREB3L3
Column: 18_2013_Article_1367.nxml--Symbol

Paper: PMC3889831
